Source: Rummagene, which extracts columns of genes from supplementary tables. Genes are given as human symbols even where the study used another organism, and not in the table's order.

Genes (10): F12, F8, F9, F10, F2, F5, F7, F11, ATP5PF, F3
Column: pharmaceutics-17-01196.nxml-Table_2-Formulation

Paper: PMC12473659
